Paper: PMC6409457
Gene lists read by software from the paper's tables and supplementary files (Rummagene). Names were converted to human gene symbols, whatever the organism studied; row order is not kept.

Column: ajas-18-0319.nxml--Near-gene
Caption: found to be associated with FCR, and 9 SNPs reached the suggestive significance level (**Table 2**)  SNPs suggestive significantly associated with feed conversion ratioUSP44LTA4HELK3RSPO2IAP3SOWAHDCAMSAP2ZBTB41KCNT2RAP1A
Genes (9): CAMSAP2, ELK3, KCNT2, LTA4H, RAP1A, RSPO2, SOWAHD, USP44, ZBTB41
